Paper: PMC12414981
Source: Rummagene, which extracts columns of genes from supplementary tables. Genes are given as human symbols even where the study used another organism, and not in the table's order.

Column: Table1.docx-0-Gene
Genes (7): ALK BRAF EGFR KRAS MET RET ROS1

Column: Table1.docx-2-Gene
Genes (5): ALK EGFR GAPDH KRAS PDCD1

Column: Table1.docx-4-Protein
Genes (10): ALKAL2 EML4 KRAS MDK NPM1 NRAS PIK3CA PIK3R1 PLCG1 PTN

Column: Table1.docx-5-Gene_Symbol
Genes (10): BRAF CALM3 CALML3 CALML4 CALML5 CALML6 PIK3CA RAF1 RALGDS SOS1

Column: Table1.docx-6-Gene_Symbol
Genes (10): CD274 CD4 CD80 CD86 CTLA4 LAG3 LGALS9 PDCD1LG2 PTPN11 PTPN6
